Paper: PMC10176071
Source: Rummagene, which extracts columns of genes from supplementary tables. Genes are given as human symbols even where the study used another organism, and not in the table's order.

Column: mmc10.xlsx-Correlation_of_20_glycopeptides-Spearman_s_rank_correlation_coefficient_of_the_levels_of_20_N-glycopeptides_with_the_enrichment_scores_of_9_immune_cell_types
Caption: Supplemental Table S9
Genes (11): CD163, CRELD2, CYBB, IGSF10, JCHAIN, LAMP1, MPO, PRKCSH, PTCH2, TF, THY1

Column: mmc6.xlsx-67_upregulated_glycopeptides-Unnamed_4
Caption: Supplemental Table S5
Genes (41): APMAP, ASIC5, ATP6V0E1, CACNA2D1, CD163, CD44, CD47, CD74, CEMIP2, CTSC, CTSZ, DACH1, DMD, EEA1, HLA-DRA, HSP90B1, HYOU1, IGSF10, ITGAM, ITGB2, KIF18A, LAMP1, LRP1, LUM, MRC1, MTA2, NCSTN, NOMO1, P2RX7, PECAM1, PPT1, PTCH2, SEL1L, SOX6, STAB1, STT3B, SYNE2, SYNPO2, TNC, TXNDC15, ZGRF1

Column: mmc6.xlsx-9_downregulated_glycopeptides-Unnamed_4
Caption: Supplemental Table S5
Genes (9): CACNA2D1, COL6A2, ITGAM, LGMN, LRP1, LRP1B, PSAP, PXDN, STRN

Column: mmc7.xlsx-30_specific_N-glycopeptides-Unnamed_4
Caption: Supplemental Table S6
Genes (11): ATG2B, HLA-DRA, HSPA13, HYOU1, ITGB2, LAMP1, LGALS3BP, MPO, PSAP, PTPRC, SERPING1

Column: mmc7.xlsx-60_RA_specific_N-glycopeptides-Unnamed_4
Caption: Supplemental Table S6
Genes (27): ASPN, ATG2B, CD163, CD38, CLPTM1L, CYBB, FBN1, FN1, HLA-DRA, HSPA13, HYOU1, IGF2R, ITGB2, JCHAIN, LAMP1, LGALS3BP, LUM, MPO, NAA40, OLFML1, PTPRC, SEL1L3, SERPINA1, SERPINA3, SERPING1, SLC12A7, TF

Column: mmc4.xlsx-427_upregulated_proteins-Unnamed_1
Caption: Supplemental Table S3
Genes (389): ABHD2, ACAP1, ACSL5, ADA2, ADAM9, AGAP2, AGPAT3, ALG1, ALG12, ALG3, ALG5, ALG6, AMPD3, ANKRD22, APOBEC3G, APOM, ARAP3, ARHGAP15, ARL6IP1, ATP13A1, ATP2A3, ATP5MJ, ATP5MK, ATP8A1, B4GALT3, B4GAT1, BCCIP, BDH1, BRF1, BRI3BP, C3AR1, C5AR1, CACNG6, CASP10, CCR1, CCRL2, CD14, CD163L1, CD19, CD2, CD22, CD274, CD302, CD33, CD37, CD38, CD3E, CD3G, CD40, CD48, CD5, CD53, CD58, CD59, CD72, CD74, CD81, CD82, CD8A, CDC50A, CEMIP, CEPT1, CERS6, CGAS, CHI3L2, CISD2, CLEC2B, CLPTM1L, CMTM6, COMTD1, COXFA4L3, CPB2, CPSF4, CR1, CRYBG1, CSF1R, CSF2RA, CST7, CTSH, CXorf38, CYB561A3, CYC1, CYFIP2, DAPP1, DEGS1, DERL1, DERL2, DGAT1, DIPK1A, DNAJC1, DPAGT1, DPEP1, EBP, EDEM2, ELF3, ELOVL1, ELOVL5, EMP3, ENG, ERGIC2, ERGIC3, ERLEC1, ERO1A, F13A1, F9, FAHD1, FAM20A, FAS, FBLL1, FCGR2B, FGR, FKBP11, FOLR2, FPR1, FUT8, GBP1, GBP5, GCA, GGT1, GGTA1, GIMAP5, GLIPR1, GNG10, GPR183, GZMA, GZMK, H2BC12L, H3C1, HAPLN3, HAT1, HID1, HLA-A, HLA-B, HLA-C, HLA-DMB, HLA-DOA, HLA-DOB, HLA-DRB1, HM13, HSD17B11, HSP90B1, HSPA13, ICAM1, ICAM3, IDH2, IFITM3, IGK, IGLL1, IL2RG, INSIG2, IRF4, ISG20, ITGA4, ITGAL, ITGB2, JAGN1, JTB, KCNA3, KDELR1, KIAA0319L, KLKB1, LAMP1, LAP3, LCK, LCP1, LDAH, LEPROT, LILRB1, LILRB2, LILRB3, LIME1, LMAN1, LMAN2, LMF1, LOC102723407, LRCH1, LRTM3, MAN2A1, MANF, MAP4K1, MARVELD1, MED4, METAP1, MICOS10, MINPP1, MIX23, MLKL, MRPS28, MS4A6A, MSMO1, MT-ATP8, MT-ND6, MTHFD2, MYDGF, MYH6, MZB1, NDUFA11, NDUFB11, NDUFC1, NFX1, NIP7, NNMT, NOL11, NPC1, NUDT15, NUP210, OAS2, OCIAD2, OMA1, ORMDL2, OSBPL2, OSBPL8, OSTC, P2RX1, P2RX4, P2RY8, PDIA6, PDK1, PEX16, PHF11, PIP4P1, PLAUR, PLCH1, PLCL2, PLD4, PLEKHG3, PLPP1, PLSCR1, PNKD, PORCN, POU2F3, PPIB, PPP2R5C, PPP6R1, PRDX4, PRKCB, PRKCH, PRRX2, PSD4, PSMB10, PSME2, PTGES, PTPN1, PTPN2, PTPN7, PTPRC, PTPRCAP, PTRH2, PTTG1IP, PZP, QPCTL, QSOX2, QTMAN, RAB27A, RAB30, RAB39A, RAB3A, RAB3D, RAC2, RALGPS2, RASGRP2, RER1, RETN, RFT1, RGPD3, RHOB, RIOX1, RNASE4, ROMO1, RPL35A, RPS12, RPS5, RRP12, S1PR2, SCAND3, SCYL3, SDC1, SDF2L1, SDHC, SDHD, SDK2, SEC11C, SEC23B, SEC24A, SEC61A1, SEC61B, SEL1L, SEL1L3, SELENOI, SELENOK, SELENOM, SELENOT, SELL, SELP, SEMA4D, SERINC3, SERPINB10, SERPINI1, SGPL1, SH2D1A, SIRPA, SKAP1, SLAMF6, SLAMF7, SLC15A4, SLC2A3, SLC30A7, SLC33A1, SLC35B2, SLC35B4, SLC39A14, SLC49A4, SLC66A3, SLC7A5, SLC9A4, SLCO2A1, SMPDL3B, SOD2, SPCS1, SPCS2, SPCS3, SRRM1, SSPN, SSR1, SSR3, ST18, ST6GAL1, STAT1, STIM2, STK11IP, STT3A, STT3B, SYNGR2, SYTL1, SYVN1, TAP1, TAP2, TCAF2, TENT5C, TFRC, TGM2, TIMCC, TIMM10B, TIMM13, TIMM17B, TIMM22, TLR2, TLR8, TMBIM6, TMED5, TMEM115, TMEM120A, TMEM164, TMEM167A, TMEM167B, TMEM208, TMEM214, TMEM245, TMEM33, TMEM35B, TMEM41A, TMEM50A, TMEM50B, TMEM68, TMEM87B, TMT1A, TMX2, TNFAIP6, TNFAIP8, TOP1, TOR3A, TRAF1, TRAM1, TRAM2, TRANK1, TSPAN11, TSPAN31, TTC39C, TXNDC5, UBE2J1, UQCR10, USP3, VAMP5, VAV1, VKORC1L1, VMP1, VRK3, YIPF1, ZAP70

Column: mmc4.xlsx-241_downregulated_proteins-Unnamed_1
Caption: Supplemental Table S3
Genes (240): ACBD6, ACSL6, ADNP, AIF1L, AKR1C1, AKR1C3, ALKBH5, ANP32A, ANTXR1, APP, ARFGAP1, ARHGAP1, ARHGAP24, ARHGAP28, ARHGAP6, ARL3, ARMCX1, ARMCX2, ARPIN, ARVCF, ATP5PF, BIN1, C10orf105, C1QBP, C1QTNF7, CAVIN1, CAVIN2, CCDC12, CCDC6, CFAP20, CHDH, CIRBP, CLTB, CNPY4, CNRIP1, COA6, COLEC12, CORO1B, CORO1C, COX19, CPQ, CREB1, CRIP1, CRIP2, CRYAB, CSRP1, CYRIA, DAB2, DDAH2, DENND2B, DENR, DNAJC2, DNM1, DPYSL3, DPYSL4, DYNC1I2, EDF1, EEF1B2, EGFL7, EIF4H, EIF5A2, EML1, ENAH, ENPP1, EPB41L1, EPB41L2, EPN2, EPS8, EPS8L2, ERC1, ERCC6, EVA1B, FAM151B, FAM50A, FBN2, FCGRT, FCHSD1, FILIP1, FIP1L1, FKBP3, FOXO6, FUS, G3BP2, GCHFR, GGA1, GIPC1, GOPC, GORAB, GUK1, GULP1, H1-0, HDGF, HDGFL2, HDGFL3, HEBP1, HINT1, HMGB1, HNRNPA2B1, HNRNPAB, HNRNPD, HNRNPDL, HNRNPH2, HNRNPH3, HPGDS, HSPB1, HSPB6, IFT22, IGF2BP2, INF2, JAM3, KANSL3, KHDRBS3, KIAA0513, KIF1C, KIF3B, KLHDC4, KRAS, LAMTOR1, LGALS3, LGMN, LIMA1, LIMCH1, LPP, LYRM7, LYRM9, LZTFL1, MAP7, MAPK10, MARCKS, MATR3, MAVS, MBD3, MDC1, MITF, MPST, MRPS18A, MTPN, NCK2, NDUFS4, NHERF1, NHERF2, NHP2, NOVA1, NPAS1, NTM, NUCLEOLIN, NUDCD2, NUDT9, NUP153, NUP35, OXR1, PABPN1, PALMD, PCDHB16, PCSK6, PDAP1, PDLIM2, PEBP1, PHLDA3, PHLDB1, PHYHD1, PIN1, PIR, PLEKHA1, POFUT4, PPIA, PPIG, PPP1R12B, PPP1R12C, PRKAB2, PSMC1, PSMD9, RAB5A, RANBP1, RASL12, REM1, RILPL1, RPL19, RPL23A, RPL27, RPL36AL, RPL37, RTF2, RWDD4, S100A4, SAFB, SAP30BP, SCUBE1, SENP2, SEPTIN10, SEPTIN8, SETD7, SF1, SH3BGRL, SH3D19, SH3GL1, SH3GLB1, SLC2A10, SMARCB1, SMOC1, SNCA, SNCG, SNRPB2, SNX12, SNX2, SNX30, SORBS2, SPAG7, SPECC1L, SPP2, SRSF11, SRSF9, STAU1, SYNPO2, TBCB, TBX15, TFE3, TGFB1I1, TMEM230, TRIM2, TUBB, TUBB2A, TUBB2B, TUBB4A, TUBB6, UBE2L3, UBXN1, VAPA, VAPB, VBP1, WASF2, XYLB, XYLT1, YBX1, YBX3, YIPF5, ZC2HC1A, ZEB2, ZMYM2, ZNF207

Column: mmc5.xlsx-1260_N-glycopeptides-Unnamed_4
Caption: Supplemental Table S4
Genes (326): A2M, ABCA1, ABCA10, ABCA13, ABCA6, ABHD5, ABI3BP, ACAN, ACP2, ADA2, ADAM10, ADAM9, AFAP1L2, AGBL2, AHSG, AKAP17A, ANGPTL2, ANO6, ANPEP, AOC3, APC, APMAP, APOB, APOH, ARHGAP24, ASAH1, ASIC5, ASPH, ASPN, ATF7IP, ATG2B, ATP6V0E1, ATRN, BCAM, BDH1, BGN, BMX, BTD, C2, C3, C4A, C6, CACNA2D1, CADM3, CCDC158, CD109, CD14, CD163, CD244, CD276, CD36, CD38, CD40, CD44, CD47, CD59, CD68, CD74, CDH11, CEMIP2, CES1, CFAP47, CFH, CLINT1, CLN5, CLPTM1L, CLU, CNTN3, COL12A1, COL3A1, COL5A2, COL6A1, COL6A2, COL6A3, COL6A6, COLEC12, COMP, CP, CPA3, CPVL, CREG1, CRELD2, CRTAP, CTAGE1, CTSA, CTSC, CTSD, CTSF, CTSL, CTSZ, CXorf58, CYBB, CYTH1, DACH1, DCN, DMD, DST, DUSP28, EEA1, EFCAB14, ELP4, EMILIN1, ENPP1, ENTPD1, EOGT, ERAP2, ERLIN2, ERO1A, ESCO1, ETAA1, F3, FAM217B, FAP, FBN1, FBN3, FCGRT, FGB, FGG, FGL2, FKBP10, FN1, FNDC5, FSCN1, FUCA1, FYB1, GAA, GDA, GDPD1, GHR, GLB1, GNL3L, GNS, GPNMB, GUSB, HEXA, HLA-DPB1, HLA-DRA, HMCN2, HOXA1, HOXD1, HP, HPX, HRG, HSP90B1, HSPA13, HSPG2, HYOU1, IGF2R, IGSF10, IGSF8, IKBIP, ISLR, ITGA1, ITGA3, ITGA5, ITGA6, ITGA7, ITGAM, ITGAV, ITGAX, ITGB1, ITGB2, ITGB3, ITIH2, JCHAIN, JMJD1C, KCNE5, KIAA0319L, KIDINS220, KIF18A, KLKB1, LAMA4, LAMA5, LAMB1, LAMC1, LAMP1, LAMP2, LARGE1, LEMD2, LGALS3BP, LGMN, LILRB2, LIPA, LRP1, LRP1B, LRPAP1, LTF, LUM, M6PR, MACF1, MCAM, MCM3AP, MDC1, MFAP4, MFAP5, MFGE8, MPO, MRC1, MRC2, MSR1, MTA2, MYH11, NAA40, NAGA, NAGLU, NCEH1, NCKAP5L, NCLN, NCSTN, NEBL, NFASC, NID2, NOMO1, NPTN, NRAP, NUP210, NUP93, OLFML1, OLFML3, ORM2, OSTM1, P2RX4, P2RX7, P3H1, P3H4, P4HA1, PARP6, PCDHGA10, PCM1, PCYOX1, PECAM1, PIGN, PIGS, PKP2, PLBD1, PLBD2, PLD3, PLOD1, PLOD2, PLOD3, PLXNB2, PLXNC1, POGLUT3, POMT2, PON2, POSTN, PPT1, PRCP, PRDM14, PRG4, PRKCSH, PRPF3, PSAP, PTCH2, PTPRB, PTPRC, PXDN, RASA1, RBM26, REPS1, RNASET2, RPEL1, SCARA5, SCARB2, SEL1L, SEL1L3, SENP7, SERPINA1, SERPINA3, SERPINC1, SERPIND1, SERPING1, SERPINH1, SGCB, SGCE, SIL1, SIRPA, SLC12A7, SMCHD1, SMOC2, SMPDL3B, SOD3, SORL1, SOX6, SPARC, SPATA31D3, SPPL2A, SSR1, STAB1, STAB2, STEAP2, STEAP4, STRN, STT3B, SUMF1, SUN1, SUN2, SUPT16H, SUSD2, SYDE2, SYNE2, SYNPO2, SYPL1, SYTL5, TDRD1, TF, TFPI2, THY1, TLR7, TLR8, TM9SF3, TMEM245, TNC, TNXB, TUFM, TXNDC15, UBQLNL, USP16, VNN1, VPS35L, WDFY3, WDR76, XIRP2, ZGRF1, ZNF425, ZNF846

Column: mmc9.xlsx-B_cells-Gene_set
Caption: Supplemental Table S8
Genes (33): ADAM28, BANK1, BCL11A, BIRC3, CD19, CD22, CD37, CD52, CD79A, CD79B, FCMR, FCRL1, FCRL2, FCRL5, IRAG2, LTB, MARCHF1, MEF2C, MS4A1, NIBAN3, PARP15, PAX5, POU2F2, RALGPS2, RASGRP2, RIPOR2, SELL, SP140, SPIB, STRBP, SWAP70, TLR10, WDFY4

Column: mmc9.xlsx-CD4_T_cells-Gene_set
Caption: Supplemental Table S8
Genes (12): BCL11B, BIRC3, CD52, CD69, ETS1, FYB1, IL7R, LTB, RPS29, SELL, SYNE2, TCF7

Column: mmc9.xlsx-CD8_T_cells-Gene_set
Caption: Supplemental Table S8
Genes (34): ARL4C, CCL4, CCL5, CD2, CD3D, CD3G, CD52, CD69, CD8A, CD8B, CD96, CORO1A, CRTAM, CST7, CTSW, CXCR4, DUSP2, GZMA, GZMB, GZMH, GZMK, HCST, IL32, ITGAL, LCP1, NCOR2, NKG7, PTPRC, PTPRCAP, RESF1, RUNX3, SAMD3, SH2D1A, TMSB4X

Column: mmc9.xlsx-Dendritic_cells-Gene_set
Caption: Supplemental Table S8
Genes (49): ADAM28, AIF1, CCDC88A, CD74, CD83, CIITA, CLEC10A, CPVL, CSF2RA, CTSH, FCER1A, FCGR2B, FCN1, FGL2, GPR183, GPX1, HLA-DMA, HLA-DMB, HLA-DPA1, HLA-DPB1, HLA-DQA1, HLA-DQA2, HLA-DQB1, HLA-DQB2, HLA-DRA, HLA-DRB1, HLA-DRB5, IFI30, IL1B, IRF8, JAML, KDM6B, LGALS2, LST1, LYZ, MARCHF1, MNDA, MS4A6A, NR4A3, OLR1, PLAUR, PLEK, PLEKHO1, RASSF4, RGS2, SAMHD1, SGK1, TAMALIN, TYROBP

Column: mmc9.xlsx-Macrophage-Gene_set
Caption: Supplemental Table S8
Genes (18): C1QA, C1QB, C5AR1, CD163, CTSD, CTSZ, CXCL2, CXCL8, CYBB, FCGR3A, FTL, HLA-DRA, LYZ, MARCO, MS4A6A, RNASE1, S100A9, STAB1

Column: mmc9.xlsx-Mast_cells-Gene_set
Caption: Supplemental Table S8
Genes (69): ACSL4, ADCYAP1, ALOX5, AREG, ARHGEF6, ATP6V0A2, BIRC3, BMP2K, BTG2, BTK, CALB2, CAVIN2, CD69, CD83, CLNK, CMA1, CPA3, CSF1, CTNNBL1, CTSG, DUSP6, EGR3, FCER1A, FOSB, GATA2, GCSAML, GNPTAB, GPR65, GRAP2, HDC, HPGD, HPGDS, HS6ST1, ID2, IER2, IFITM10, IL18R1, IL33R, JUN, KIT, LIF, LMO4, MLPH, MS4A2, NFKBIA, NFKBIZ, NR4A1, NR4A2, P2RX1, PBX1, PPP1R15A, PTGS1, PTGS2, RAB27B, RGS1, RGS13, RGS2, SAMSN1, SLC18A2, SLC26A2, SLC2A3, SLC45A3, SRGN, STX3, TESPA1, TNFAIP3, TPSAB1, TPSD1, VWA5A

Column: mmc9.xlsx-NK_cells-Gene_set
Caption: Supplemental Table S8
Genes (37): CCL3, CCL4, CCL5, CD247, CD69, CD7, CST7, CTSW, DUSP2, FGFBP2, GNLY, GZMA, GZMB, HOPX, ID2, IL2RB, ITGAX, KLRB1, KLRC1, KLRD1, KLRF1, KRT86, LCP1, MAFF, MATK, MYBL1, NCAM1, NKG7, PLAC8, PRF1, SAMD3, SPN, TNFRSF18, TXK, XCL1, XCL2, ZNF683

Column: mmc9.xlsx-CD4_TPH_cells-Gene_set
Caption: Supplemental Table S8
Genes (41): BATF, BIRC3, CD2, CD3E, CD3G, CD6, CD7, CTLA4, CXCL13, DUSP4, ETS1, FKBP5, FYB1, GPRIN3, IL2RG, IL32, IL6ST, IL7R, ITK, ITM2A, KLRB1, LAG3, LAIR2, LTB, MAF, NCOR2, PDCD1, PGM2L1, PRDM1, PTPRC, RNF19A, SLA, SPOCK2, SRGN, SYNE2, TBC1D4, THADA, TIGIT, TNFRSF18, TNFRSF4, TOX2
